Paper: PMC9963931
Gene lists read by software from the paper's tables and supplementary files (Rummagene). Names were converted to human gene symbols, whatever the organism studied; row order is not kept.

Column: vaccines-11-00402.nxml--Pretreatment_ut
Caption: of ART. Lists of the input genes used for the analysis are shown in **Table 1**  Input gene listABCA11PAGPAT3ANKRD11APBA2ARHGAP17ARHGAP31ARHGEF18ASXL1ATRBACH2CEACAM21COX10-AS1CREBBPDCLRE1CDECR1DHTKD1DIP2ADIP2A-IT1DLGAP1ELMO1ENSG00000231731ENSG00000260989ENSG00000265987ENSG00000267179ENSG00000267552ENSG00000281016ENSG00000283515ENSG00000285816ENSG00000288715ENTR1ERC1EVLFCHSD2GRB2HLA-DQA1HSF5IFT140IWS1JMJD1CKANSL2KDM2AKIAA0319LKMT2CLHPPLINC00298LMTK2MGMTMYDGFMYO1FNELL2NF1NPHP3NPHP3-ACAD11NUMA1P4HBPACS1PARP4PCNTPIK3IP1POLA2PPM1GPPP4R3APRDM2RAB14RABEP1RAD54L2RAI1RAP1GDS1RNF157RPL15P4RPTORSMG7SPENSPPL3STK38STX16STX16-NPEPL1TBCDTMEM245TNRC6ATPTE2P6TRAPPC14TRIM37TRIT1UBE2OUBE3CUBR2UTP20ZMYM4ZNF160ZNF180ZNF225ZNF274ZNF350ZNF350-AS1ZNF407ZNF430ZNF544ZNF607ZNF700ZNF720ZNF721ZSCAN16ZSCAN16-AS1
Genes (112): ACOX1 ACSF3 ADARB1 ADTRP ANKLE2 ANKRD31 ARHGAP35 ARID4B ARMH3 BRD1 BRD10 BUB1B CCDC57 CD58 CEP85 CHAF1A CLIP1 CNN2 CNOT1 CNOT4 CRTC3 CSNK1G1 CSNK1G2 CTCF CTSA CYTH1 DAB1 DAZAP1 DNM2 EHMT1 ETFA FANCA FBXL12 FGD3 FOXK2 FRMD4B FUS GBF1 GET3 GRSF1 HSPBAP1 IARS1 IFNAR1 IGSF6 IL12RB1 IP6K1 KIF21A KMT2A MACF1 METTL15 METTL8 MFSD12 MROH1 MTG1 NAA38 NCOA7 NCOR1 NLRC5 NPLOC4 NT5C2 NUDT3 NUP98 PARPBP PBX3 PDK3 PGM2L1 PPFIA1 PPP2CA PRDM2 PRKAG1 PRRC1 PSMB2 PTPN1 RAPGEF2 RBX1 RNF214 RNF216 RNF34 RPTOR RRN3 RUNX2 SCMH1 SECISBP2L SEPTIN9 SETD3 SMARCC1 SPG11 STAU1 TAF1 TBC1D4 TGFB1 THRAP3 TMEM87A UBAP1 UBE2D2 UBE2G1 UMAD1 UNC13B USP3 VAV1 VDR VPS13B WARS2 ZAN ZBED5 ZNF226 ZNF557 ZNF701 ZNF737 ZNF850 ZNF91 ZSCAN22

Column: vaccines-11-00402.nxml--Short_Period_of_ART_st
Genes (142): AAK1 ACAP2 ADD3 ANKRD11 ARHGAP24 ARIH2 ASAP1 ASH1L ATXN2L BOLA2 BRD4 C4B C6orf89 CHD6 CLN5 CNOT6L CNTRL COL5A1 COPB1 CPNE1 CREBBP CTSS CYBC1 CYLD DGKA DIAPH1 DNAJC18 DPF2 DYNC1H1 EEIG1 EEIG2 EHD4 EP400 ERCC6L2 FANCA FBXL20 FGD3 FOXK2 FUT8 GIMAP8 GPHRA GRB2 GTF2E2 H2AC6 HMGCS1 HNRNPC HTT IFT38 IKZF3 IRF2 IRGQ ITPKB ITPR3 KIAA0753 KXD1 LCOR MACF1 MALT1 MAN1A2 MAPK14 MAST2 MCF2L2 MED15 METTL15 MORC3 MOSMO MRPS6 MRTFA MYH9 NACC2 NCAPD2 NCBP3 NDC80 NDUFA6 NDUFAF2 NMD3 NPEPPS NR2C2 NSD3 OS9 PACS1 PIBF1 PIK3R1 PLEC PPP3CC PPP6R3 PRKCA PRKCQ PRR19 PSME4 PSMF1 PTPN4 QRICH1 RAB11FIP3 RAC2 RAD51 RALGDS RAPGEF2 RB1 RBL1 RCOR1 RETREG1 REV1 RNF157 RPRD2 RPTOR SACM1L SAE1 SCYL1 SGMS1 SKAP1 SMCHD1 SMG6 SNX25 SPECC1L STK11 TARBP1 TATDN2 TBK1 TEX2 TMEM65 TNRC6C TOM1L2 TPM3 TRAF3 TRPC4AP TUBA8 TYW1 UBOX5 USP25 USP49 USP6NL USP9Y VCL VRK1 WASHC1 WBP1L WNK1 ZBED4 ZC3H18 ZNF564 ZNF609

Column: vaccines-11-00402.nxml--Long_Period_of_ART_lt
Genes (173): ABCC1 ACTR3 ADGRE5 AHR ANKRD11 APC ARHGEF12 ARHGEF3 ARID1A ARNT ASH1L ASPSCR1 ATN1 ATOSA AUH B3GALT4 BACH2 BCL7C BRD4 CAMK2D CCDC30 CCDC57 CD84 CENPC CFAP299 CHMP4B CLIP4 CNKSR2 COTL1 CRKL CUL5 CYTH1 DAP3 DAPK2 DAZAP1 DCLRE1C DCUN1D1 DLG1 DNAH1 DNAJC18 DNMT1 DPP8 E2F3 EED EIF4G3 EPB41 ERCC6L2 ERMP1 ESCO1 EVI5 EXOC7 FAM13A FNBP1 FRY GATAD2A GGA3 GON4L GRAP2 HAPSTR1 HBS1L HECTD4 HFE HIVEP3 IL27RA IL2RB IQGAP1 IQGAP2 ITGA6 ITGAL JAK1 KANSL3 KDM2A KDM3A KIAA0753 KIF13B LDLRAD4 LEF1 LPP LSM14A LUZP1 MAP3K3 MARF1 MCOLN2 MEGF8 MICB MROH1 MYCBP2 NDUFA6 NFKBIL1 NSD1 NUDT3 NUDT4 NVL OGDH PATL1 PBRM1 PCBP2 PHACTR4 PHC1 PHF12 PIP4K2A PITPNC1 PLAAT3 PPP3CC PPP6R1 PRR19 PUM1 PXK RAD18 RANBP9 RAPGEF2 RAPGEF6 RBM15 RFFL RIMKLB RPS19 RPS6KA3 RPTOR RSRC2 SAE1 SCNN1A SERPINH1 SETX SF3B2 SFMBT1 SHCBP1 SLC23A2 SLC25A40 SLC30A7 SLC35A3 SLC44A2 SLC9A6 SLX4IP SNTB2 SPEN ST13 ST7 STAT5B SUMO2 TAB1 TAF2 TANGO6 TAP2 TBC1D2B TCF3 TMBIM6 TNFSF12 TNRC6B TNRC6C TOM1L2 TP53TG5 TRAT1 TSEN54 TSG101 TUT4 UBA6 UBE2Q2 UBTD2 UPF1 USP34 VARS1 VAV1 VPS13D VPS8 WASF2 XPO6 YWHAE ZCCHC7 ZKSCAN8 ZNF140 ZNF451 ZNF529 ZNRF1

Column: vaccines-11-00402.nxml--Elite_Controllers
Genes (86): AGPAT3 ANKRD11 APBA2 ARHGAP17 ARHGAP31 ARHGEF18 ASXL1 ATR BACH2 CEACAM21 CREBBP DCLRE1C DECR1 DHTKD1 DIP2A DLGAP1 ELMO1 ENTR1 ERC1 EVL FCHSD2 GRB2 HLA-DQA1 HSF5 IFT140 IWS1 JMJD1C KANSL2 KDM2A KIAA0319L KMT2C KRABD5 LHPP LMTK2 LOC128462377 MGMT MYDGF MYO1F NELL2 NF1 NPHP3 NUMA1 P4HB PACS1 PARP4 PCNT PIK3IP1 POLA2 PPM1G PPP4R3A PRDM2 RAB14 RABEP1 RAD54L2 RAI1 RAP1GDS1 RNF157 RPTOR SMG7 SPEN SPPL3 STK38 STX16 TBCD TMEM245 TNRC6A TRAPPC14 TRIM37 TRIT1 UBE2O UBE3C UBR2 UTP20 ZMYM4 ZNF160 ZNF180 ZNF225 ZNF274 ZNF350 ZNF407 ZNF430 ZNF544 ZNF607 ZNF700 ZNF721 ZSCAN16
